Paper: PMC8302572
Gene lists read by software from the paper's tables and supplementary files (Rummagene). Names were converted to human gene symbols, whatever the organism studied; row order is not kept.

Column: 41598_2021_94678_MOESM4_ESM.xlsx-Mutual_exclusivity-A
Caption: The 10**3**  Supplementary Information 4
Genes (51): KMT2D CDKN2A KMT2A FAT1 FANCM TERT EPHA5 ROS1 SPEN KMT2B MGA GLI2 EP300 NF1 PREX2 SETBP1 SMARCA4 NOTCH3 GLI3 ATM KMT2C PIK3CA KEAP1 PTPRD BRCA2 ARID1B PKHD1 ZFHX3 DOCK8 GRIN2A LRP1B TP53 STK11 H3C7 DMD MNX1 FIP1L1 ARID1A RB1 POLQ KRAS PRKDC ATR NUTM1 PTPRT CSMD3 COL7A1 RIF1 APC CREBBP NOTCH1

Column: 41598_2021_94678_MOESM4_ESM.xlsx-Mutual_exclusivity-B
Caption: The 10**3**  Supplementary Information 4
Genes (51): PTPRT SPEN PREX2 SMARCA4 H3C7 LRP1B MNX1 NOTCH3 ARID1B GRIN2A PRKDC TERT DOCK8 NF1 RB1 KRAS NUTM1 KMT2D EP300 KMT2B EPHA5 DMD ATR PKHD1 FIP1L1 CSMD3 BRCA2 PIK3CA RIF1 ATM FAT1 MLF1 POLQ ZFHX3 GLI2 SETBP1 NOTCH1 COL7A1 CREBBP KEAP1 MGA KMT2C PTPRD KMT2A STK11 ROS1 GLI3 CDKN2A FANCM APC ARID1A

Column: 41598_2021_94678_MOESM2_ESM.xlsx-Mutated_Genes_cup-GENIE
Caption: at the gene level in CUP samples in GENIE according to the previously developed method9,**1**  Supplementary Information 2
Genes (672): GATA3 DDR2 IRS2 AKT2 DEK PPM1D ITGA9 HRAS DROSHA CREBBP EZH2 RHPN2 STAG1 AKT1 PRAME CD79A ID3 PSMD13 SH2D1A CRKL DICER1 MAP3K13 ABCB11 SYNE1 RRAGC EPHA5 SMARCE1 WHR1 RSPO2 IGF1R SESN1 TGFBR2 XRCC4 HGF YES1 XRCC5 STK40 GALNT12 RUNX1 ATR GATA1 PGBD3 EGFR PALB2 ARID1A DAXX FANCL XIAP PMS1 FOXO1 GEN1 LATS1 H2BC5 AFF3 ARID1B FLT1 PTPN11 GNA11 PTPRT MSH2 POLE RHOT1 TERT CHD4 BCL2 RRAS2 SERPINA1 ZFHX3 IKZF3 SMC1A BCL2L12 DOCK8 EMSY RASA1 BRD3 TAF1 ERG RPS6KB2 RPS6KA4 PIK3R3 CHEK2 SRC PAK1 MALT1 CRLF2 NECTIN4 ABRAXAS1 PRKAR1A JAZF1 INHA XRCC6 SESN3 IL10 STAT5B H3-4 MPL TFE3 ETV1 BCORL1 RIF1 CUX1 EPHA3 KEL CDKN2A ZNF708 KDR ERCC4 SDHA NUP93 TP53BP1 NR0B1 GNAQ ATM SOS1 MTA1 RECQL4 DMC1 NEIL3 NPM1 GREM1 FAAP20 FGF19 MSH3 H3C7 HOXB13 RAC1 FUBP1 BCL10 ARID2 BABAM2 MAP2K4 PRDM14 GSK3B TAL2 MSH6 GPC3 FBXW7 SMARCA4 ABL1 IL7R CASP8 AURKB POLB MTAP EPCAM TRAF2 CDKN2C IFNGR1 BMPR1A FLCN XPO1 ERF DIS3 RARA ELANE SDHAF2 CSF3R HABP2 IRS1 STAG2 ERBB4 MAP2K1 NTRK3 USP8 EXT1 CDK8 ITK WRN APC TNK2 EPHA7 MECOM ERCC5 IGF1 COP1 GBA1 RAD51D MAX CTLA4 WWTR1 SMARCB1 MSI2 CYSLTR2 UIMC1 SOX2 BIRC3 MAFB KLF4 MST1R PPP2R1A KMT5A CYLD SPTA1 INPP4A MITF PRF1 ACVR1 UPF1 FAN1 BCL11B NKX3-1 TCF7L2 PRPF8 NFKBIE TOP2A HLA-B SUFU RAC2 KMT2D INPPL1 DMD CADM2 BCL2L2 KCNIP1 KRAS STK11 NOTCH3 FAT1 FAH PIK3R2 SS18 CD79B BCL2L11 PAXIP1 PRKDC INSR SMAD4 NPRL2 EED U2AF1 AURKA TOP1 MET MDM2 BAP1 NSD1 SLC25A13 CDK6 CBL SPRED1 GATA2 FGF4 INSIG1 GLI3 OGG1 NOTCH1 NSD3 IDH1 ID4 PARP1 CTNNA1 FGFR4 WAS SMYD3 SMAD2 RINT1 ALOX12B SPOP KAT6A ETV4 FANCE SF1 EME1 GID4 RAD54L FAAP100 TET1 ABL2 GPS2 INSRR CRTC1 IKZF1 PNRC1 RXRA HMBS ERBB3 JAK2 CBFA2T3 CHEK1 CIITA PRPF40B PLCG2 DCLRE1C SMC3 BRCC3 CDKN1C RRAS CD58 TSC1 SESN2 MED12 SLX4 NCOA3 PNKP KIF1B CRTC2 KAT6B NUF2 DCC FOXA1 NFKBIA FYN ERCC3 CTCF ALK IRF4 NEIL2 TAP2 RECQL MGA EP300 SHOC2 SOX17 FANCB RHEB JAK3 MRE11 SOX10 NEGR1 FANCF MAF USP28 CDH1 PIK3CB STAT5A AXIN2 SMAD3 DDB1 MAPKAP1 GLI2 FOXP1 PAK3 EZH1 HLA-A AGO2 B2M PIK3R1 CD274 MYOD1 GATA4 KEAP1 INHBA PAK5 JUN CUL3 NRG1 MAPK3 PTP4A1 PRDM1 TMEM127 E2F3 TMPRSS2 DIS3L2 BRCA2 FANCM KCNQ1 FAS QKI KNSTRN MYBL1 CCND3 PRSS2 TSC2 RAB35 STAT6 CIC ETV6 BRIP1 SLC34A2 VTCN1 IKBKE STAT3 PIK3CD CDC73 MDM4 EGFL7 SLITRK6 CCNE1 FGF3 RHOA ATRX CBLB RBL2 H1-2 TEK PBRM1 NFKBIZ MYCL BRAF POLH LMO3 CXCR4 ERRFI1 YAP1 ROS1 CENPA DNMT3B COL1A1 NOTCH2 CDH4 GATA6 SETBP1 PMS2 ERCC2 AXL PMAIP1 EIF1AX IDH2 CDK1 CSMD3 MCL1 PPP4R2 HFE NF2 PIK3C2B IGF2 KMT2B MAP3K1 LIG4 RPA1 NEIL1 PIK3C2G SH2B3 CD276 ZNF703 PIK3C3 MCM8 LRP1B TP53 NTRK1 HNF1A PAX5 RBBP8 FRS2 ZNRF3 ACVR1B SYK NCOR1 MYD88 EPAS1 PDCD1 PRKCZ TET2 PIK3CA SHQ1 KDM6B XRCC3 JAK1 SDHC ESR1 DUSP4 TLR4 TNFRSF14 PDCD1LG2 CSDE1 PTK2 TBX22 NT5C2 TGFBR1 BARD1 HSD3B1 CSF1R NTRK2 RANBP2 KLF2 PDGFRA AR LATS2 SUZ12 FLT4 VEGFA PTK2B RSPO3 RAD21 KDM6A RAD52 COL7A1 MYCN SMO PHOX2B NPRL3 CTNNB1 AXIN1 RAD51C RPTOR BORCS8-MEF2B FUS DEPDC5 CDK9 PRSS8 FOXL2 ETV5 MDC1 SETD2 RB1 RAD51 RICTOR PRKN RBM10 XRCC1 FKBP9 KLHL6 FANCD2 BTK EWSR1 SF3B1 DCUN1D1 CALR FANCG NRAS PTPRS ASXL2 LZTR1 AKT3 POLD1 FANCI PPARG PDGFRB CARM1 LMO1 PTEN ELF3 NTHL1 MSI1 GSTM5 LMO2 BUB1B CCND1 TRIM37 FGFR3 CDK2 BBC3 ARAF MBD4 RHOH XPC GRIN2A HSP90AB1 INPP4B SDHB RAD51B H3-5 PIK3CG POT1 AKAP9 CEBPA CDC42 POLQ SPEN TCF7L1 EXT2 RET RAF1 RIT1 MLH1 HELQ ICOSLG NOTCH4 PGR PTPRD GNAS REL PRKD1 RELA SBDS KDM5A BABAM1 H3-3B RPL26 FGFR1 DNMT3A MUS81 TNFAIP3 ANKRD11 ARHGAP35 TRAF3 VHL NKX2-1 BCL6 CDKN1B MYB BCOR ZNF217 SLIT2 MUTYH MEN1 BCR TCF3 FLT3 PDPK1 DDB2 RAD50 SOX9 SQSTM1 KMT2A XPA CBFB MYC TBX3 KMT2C PML RNF43 MAP2K2 ERCC6 MLH3 ITGA10 RAD54B TP63 DNMT1 WT1 RNF8 FH CHD2 CDKN2B MAPK1 DNAJB1 EXO1 ENG EIF4E PPP6C NF1 FAAP24 BRD4 PTCH1 KDM5C AMER1 TLX3 SMARCD1 GRM3 RTEL1 CDK5 TSHR ARHGEF12 LYN BLM ARID5B TAP1 FANCC CCND2 NBN UROD ERBB2 BRCA1 CDKN1A NSD2 TENT5C MTOR ZRSR2 EPHB1 FGFR2 PRKCI PKHD1 TAL1 NFE2L2 RUNX1T1 PDK1 TOPBP1 PTPN14 PHF6 CCNQ KIT DOT1L RHBDF2 CDK12 FANCA GLI1 XRCC2 ASXL1 CDK4 TRAF7 CARD11 PREX2

Column: 41598_2021_94678_MOESM3_ESM.xlsx-MSigDB_Oncogenic_Signatures_tab-Genes
Caption: level in CUP samples in GENIE according to the previously developed method9,10. In total, 5**2**  Supplementary Information 3
Genes (25): TERT RIF1 RB1 DMD NOTCH3 GRIN2A ZFHX3 GLI2 NF1 CDKN2A H3C7 GLI3 NOTCH1 ROS1 SETBP1 PTPRT MGA EPHA5 COL7A1 STK11 SPEN DOCK8 SMARCA4 ATM PTPRD

Column: 41598_2021_94678_MOESM6_ESM.csv--Gene_s
Caption: a direct drug target, while 91.3% (239/262) of gene-drug interactions identified as Biomarker (Fig. **5**)  Supplementary Information 6
Genes (9): EPHA3 PIK3CG MTOR ROS1 NOTCH1 HGF BRAF PIK3CA ERBB4

Column: 41598_2021_94678_MOESM5_ESM.xlsx-CNA_Genes-cup-Gene
Caption: The copy number variation differences within CUP samples resulted in the identification of 62**4**  Supplementary Information 5
Genes (495): FGFR3 GATA4 IKBKE ZNF703 PIK3C2G MTAP RECQL EZH2 RTEL1 NRAS MAP2K1 MSH2 U2AF1 STK40 BCL2L11 SOX9 TP53 H3C11 DROSHA POLE NTRK1 PRPF40B FGF19 SMYD3 TSHR AXL PRDM14 NCOR1 GSK3B CDKN2A MDM2 CCN6 GREM1 ZNRF3 NSD3 KNSTRN RPS6KA4 BUB1B NPM1 MAP2K2 SOCS1 AGO2 FANCA NF2 RNF8 PRF1 SH2D1A IDH2 PTEN MYB MSH6 TGFBR2 MYD88 H3-3A PRDM1 RAD54L H1-2 HRAS TMPRSS2 KAT6A PDCD1 PTPRT FLCN IKZF3 PTK2B NOTCH3 MEF2B RAD52 MAPK1 CSF1R PIK3C2B ACVR1B CTLA4 IGF1R ERRFI1 FGFR2 CRKL RAD51B STK11 TNFAIP3 TERT CENPA CDC73 PIK3R2 NOTCH1 STAG2 ALOX12B KDM6A FLT4 HGF GBA1 DDR2 PTPRD TCF3 CYSLTR2 ETV6 RHPN2 ELOC SETBP1 INHBA GPS2 GNAQ SMC1A CDKN2C BCL10 FANCF MRE11 PMAIP1 RAD54B CCND1 CCND2 KEAP1 H3C6 EP300 B2M RUNX1T1 LATS1 PSMD13 AXIN1 ATR ERF ETV4 RAC1 IKZF1 INHA AKT2 XIAP CHEK2 BCL2 CDKN2B PDGFRB STAT3 H3C4 ARID5B CREBBP H3C2 CSF3R ZRSR2 NSD1 CD274 FH NRG1 PNRC1 FGFR1 ERCC2 PTPRS ESR1 RRAS NTHL1 MAP3K13 LMO1 TP53BP1 JAK1 H3C12 POLD1 BCOR MYCL H3-3B VEGFA H2BC5 TRAF3 PRKCI DMD FGF23 NPRL2 RICTOR ARAF FGFR4 PIM1 RNF43 PPARG RET FAS GATA3 MSH3 IFNGR1 MST1 SPTA1 BIRC3 H3C14 BCL2L12 PTK2 DCUN1D1 CASP8 DIS3 ERBB2 DOT1L DNMT3A PREX2 RHEB ERBB3 SOX2 MAP2K4 FOXO1 SMO GLI1 BRCA2 NTRK3 USP8 BRIP1 CDK1 FANCG CCND3 SETD2 DNAJB1 BABAM1 KMT2C EPHA3 FANCD2 PTPN14 JUN WRN BCORL1 GATA1 PAK5 RECQL4 KRAS NBN AKT3 EPHA7 TP63 MST1R CRTC1 BARD1 AXIN2 PIK3R1 TSC2 ARID1B IL10 HOXB13 AKT1 SUZ12 RBM10 PIK3R3 EXT2 MALT1 RYBP ELF3 CDH1 INPPL1 AR CADM2 RAF1 TOP1 GLI2 ERG SS18 KDM5A PIK3CD MAX ID4 ERCC4 CYLD CD79A ASXL1 SMARCB1 SMC3 CDK4 SUFU NUF2 MYBL1 BBC3 NTRK2 HLA-B ERCC5 CUX1 JAK3 CBFB FGF6 CIC BLM RAD51C CDK9 RASA1 SMAD4 NEGR1 FUBP1 YAP1 PPP2R1A NCOA3 DNMT3B EED CHD4 RB1 FOXP1 DDB2 LMO3 GNAS FLT3 PRKDC KMT2B MET ALK PDGFRA XPO1 BMPR1A MSI2 SMARCE1 RAC2 TCF7L2 FRS2 E2F3 SDHC KLLN UBE2T PTP4A1 CCNE1 MDM4 LMO2 H3C13 MYCN NKX3-1 KEL PPM1D NKX2-1 FOXA1 GRIN2A UPF1 NSD2 DUSP4 PIK3CA HLA-A KIT RAD51D SMARCA4 ROS1 CDKN1C CARM1 ARID1A IRF4 TENT5C FYN MED12 AURKB PRKAR1A NF1 PRKCZ PMS2 CSDE1 SMAD2 LIG4 ID3 PDCD1LG2 H3C1 CALR CDK6 PIK3C3 ARID2 TCF7L1 ANKRD11 H3C10 SHQ1 TEK SESN3 SDHA IL7R FGF3 INPP4B ICOSLG STAT6 SPOP MEN1 FANCE AMER1 CD276 LRP1B FLT1 PAK1 ATM SH2B3 SRC EIF1AX SMARCD1 MUTYH GATA6 RRAS2 SRSF2 FGF4 POLB CDK12 BCL6 RHOT1 AURKA BRCA1 CXCR4 INPP4A PPP4R2 EGFR CRLF2 EPCAM NECTIN4 FAT1 KLHL6 KMT2D SDHAF2 PIK3CG RRAGC CARD11 KDR GNA11 TSC1 IDH1 EXO1 COP1 INSR STAG1 ASXL2 VHL H3C8 ETV5 PGR MLH1 CHEK1 RUNX1 SESN1 MGA NEIL2 PAX5 CDK5 PLCG2 RARA APC BRAF FBXW7 PRAME BAP1 JAK2 RAD21 MPL H3-5 WWTR1 HNF1A ATRX BTK PRKN LYN NFKBIA EPHA5 CIITA MYC BRD4 ERBB4 FUS PMS1 SF3B1 EXT1 PARP1 EIF4A2 H3-4 SPRED1 WT1 PHOX2B EGLN1 ABL1 YES1 SOX17 SDHD CDK8 CTNNB1 XRCC2 IRS2 TET1 MLH3 ZFHX3 KDM6B NOTCH2 BABAM2 H3C3 RAD51 RPS6KB2 CDKN1B VTCN1 DNMT1 PBRM1 RAD50 MCL1 CD79B TNFRSF14 MYOD1 CDKN1A CTCF ADGRA2 CEBPA RSPO2 MITF PIK3CB BCL2L1 MDC1 CCNQ RIT1 H3C7 PALB2 DICER1 KDM5C ETV1
